Paper: PMC8399410
Source: Rummagene, which extracts columns of genes from supplementary tables. Genes are given as human symbols even where the study used another organism, and not in the table's order.

Column: mmc4.docx-0-Gene
Genes (17): ADGRA2, AKT1, CCND1, CDK12, CDK4, EMSY, ERBB2, FGF19, FGFR1, GATA3, MAP3K1, MYC, PIK3CA, PRDM1, PTEN, RARA, TP53
